Paper: PMC9082550 (part 1 of 2)
Gene lists read by software from the paper's tables and supplementary files (Rummagene). Names were converted to human gene symbols, whatever the organism studied; row order is not kept.

Column: fcell-10-843297.nxml--Gene_name
Caption: reverse transcribe total RNA from the hippocampus into cDNA according to the manufacturer’s instructions. **Table 2**  All primers sequence for qRT-PCR analysis18sRNANFS1CARTPTAPH1BNDUFA10MRPL53ATF3CBLN1MT1OXTRLOC102549072LOC103693876LOC102550954LOC108351425LOC103691475LOC108352208LOC103694103LOC103693799GPX4SLC7A11SLC1A5PTGS2
Genes (12): APH1B, ATF3, CARTPT, CBLN1, GPX4, MRPL53, NDUFA10, NFS1, OXTR, PTGS2, SLC1A5, SLC7A11

Column: DataSheet6.xls-neuropathic_pain_models-SNI
Caption: Click here for additional data file
Genes (157): ADORA3, AIF1, ANXA3, APBB1IP, APLN, APOBEC1, ARHGAP25, ARPC1B, AXL, B2M, BIN2, BTG1, C1QA, C1QB, C3, C4A, CARD9, CCL13, CCR5, CD37, CD4, CD53, CDH23, CFH, CHSY1, CLIC1, CMTM7, COIL, COLGALT1, CORO1A, CP, CRACR2B, CREG1, CSF1R, CTSC, CTSH, CTSS, CX3CR1, CXCL13, CXCL16, CYBA, CYBB, DUSP6, EHD4, FCGR2A, FCGR2B, FCGR3A, FGFRL1, FXYD5, GBP2, GMFG, GNS, GOLM1, GRN, HCK, HEXB, HK2, HLA-DMA, HLA-DMB, HLA-E, HLA-G, ICAM1, ICOSLG, IFI30, IFNGR1, IFNGR2, IL17RA, IL18, INPP5D, IRF1, IRF8, ITGAM, JPT1, KCTD12, KLHL6, KPNA2, LAPTM5, LCP2, LGALS3BP, LGMN, LIMD2, LRG1, LY86, LYN, LYZ, MAN2B1, MAPKAPK3, MEF2C, MOB1A, MPEG1, MX2, MYD88, MYLIP, NEK6, NFE2L2, NFKB1, NPC2, NT5E, OAF, P2RY14, P2RY6, PARP14, PDLIM4, PDPN, PGGHG, PLA2G4A, PLAC8, PLEK, PLIN2, PPP1R18, PRKCD, PROS1, PSMB8, PSME1, PTPN1, PTPN18, PTPN6, PTPRC, PYCARD, PYGL, RAC2, RAP1B, RASA4, RGS10, RGS2, RNASET2, RPS4X, RRM2, SCAMP2, SERPINB1, SH2B3, SIRPA, SKAP2, SLA, SOAT1, SP110, SSH2, STAT1, STK10, SYNGR2, TEP1, TGFB1, TGFBR1, TIMP1, TMEM176A, TMEM176B, TNFRSF1A, TNNC2, TPM3, TRAM1, TSPO, TYROBP, UCP2, UGT1A6, VASP, VAV1, XIRP1

Column: DataSheet6.xls-neuropathic_pain_models-CCI
Caption: Click here for additional data file
Genes (1518): A2M, A3GALT2, AAK1, ABCA5, ABCC3, ABCC6, ABCD4, ABCG4, ABHD14B, ABHD18, ABRAXAS1, ACE2, ACHE, ACIN1, ACOT1, ACOT7, ACRBP, ACSF2, ACSS1, ACY1, ACY3, ADAM23, ADAMTS10, ADAMTS12, ADAMTS14, ADAMTS15, ADAMTS7, ADAMTSL4, ADAMTSL5, ADCY2, ADCY4, ADCY6, ADCY7, ADCYAP1, ADD2, ADGRG2, ADGRL2, AFAP1L2, AFMID, AGA, AGAP2, AGER, AGL, AGRN, AGTPBP1, AIF1L, AJUBA, AKAP17A, AKAP6, AKAP8, AKAP8L, AKR1B1, ALDH1A1, ALDH1A3, ALG2, ALKAL2, AMER1, AMPH, AMT, ANGPTL4, ANK1, ANKRD10, ANKS1A, ANKS3, ANKS6, ANKZF1, ANTKMT, ANXA1, ANXA6, ANXA8, AP2A1, AP2B1, APBA2, APBA3, APOBR, APPL2, AR, ARGLU1, ARHGAP28, ARHGAP39, ARHGAP4, ARHGAP45, ARHGEF1, ARHGEF15, ARHGEF40, ARID3A, ARID3B, ARL13B, ARMC5, ARNT, ARRDC2, ARSG, ARSL, AS3MT, ASGR1, ASGR2, ASIC2, ASIC3, ASNS, ASPA, ASPDH, ASPG, ASTN1, ASTN2, ATAT1, ATF5, ATG16L2, ATL1, ATP13A5, ATP1A1, ATP1B1, ATP2A2, ATP2B1, ATP2B2, ATP2B3, ATP6AP2, ATP6V1A, ATP6V1H, ATXN10, ATXN2L, AURKC, AVIL, AXIN2, AZIN2, BAIAP2L1, BAK1, BAZ2A, BCAM, BCAS1, BCAT1, BCL2L12, BCL6, BCL7C, BCL9L, BDKRB2, BDNF, BEGAIN, BEST1, BICRA, BID, BLOC1S1, BMAL1, BMP1, BMP5, BMP7, BMPR2, BNIP2, BPNT1, BRAP, BRINP2, BRINP3, BRPF3, C1QTNF6, C2CD2, C5AR1, C8G, CA11, CABP4, CABP7, CACNA1B, CACNA1G, CACNA2D1, CACNA2D3, CACNB4, CACNG4, CACNG5, CACNG8, CADPS, CALCA, CALCB, CAMK2G, CAMK2N1, CAMTA1, CAND1, CAPG, CAPN12, CAPN6, CARD10, CASKIN2, CASP2, CASP4, CASP8, CASTOR1, CATSPERD, CATSPERG, CAV2, CBLN2, CBX2, CBX7, CCDC134, CCDC17, CCDC28B, CCDC39, CCDC62, CCDC77, CCL2, CCND1, CCND2, CCNL1, CCNL2, CD248, CD274, CD46, CD55, CDC42BPG, CDC42EP1, CDC50A, CDH10, CDH13, CDH7, CDK2, CDK6, CDKN1C, CDS1, CDS2, CEACAM1, CENPF, CEP295, CEP85, CEP95, CERCAM, CFAP300, CFAP410, CFI, CFP, CHAD, CHGB, CHRD, CHRM2, CHRM3, CHRNA5, CHRNA7, CHRNB2, CHST1, CHST11, CIRBP, CLASRP, CLCN1, CLCN2, CLDN1, CLDN16, CLDN19, CLEC11A, CLEC2D, CLGN, CLK1, CLK4, CLMN, CLSTN2, CLSTN3, CLTC, CLU, CLVS1, CMTM5, CNDP1, CNKSR3, CNOT6, CNR1, CNTN1, CNTN2, CNTN3, CNTN6, CNTROB, COCH, COL11A2, COL15A1, COL16A1, COL1A1, COL23A1, COL26A1, COL27A1, COL2A1, COL3A1, COL5A1, COL5A2, COL5A3, COL6A2, COL7A1, COL9A2, COPZ2, COX20, COXFA4L2, CPD, CPE, CPLANE2, CPNE6, CPSF4, CPSF7, CPT1B, CRH, CRISPLD2, CRMP1, CROCC, CRTAC1, CRYAB, CSAD, CSF2RA, CSPP1, CTDSP1, CTNNA2, CTNNAL1, CTSB, CTTNBP2, CUBN, CUEDC2, CWF19L1, CXADR, CXXC1, CYB5R2, CYFIP2, CYP27A1, CYP2S1, CYP4X1, DAXX, DBI, DCDC2, DCLRE1C, DCP1A, DDAH1, DDN, DDX17, DDX39B, DEPDC7, DFFB, DGKA, DGKB, DHRS1, DHRS3, DHRSX, DHX16, DISP2, DKC1, DLG2, DLG3, DLL4, DNAH1, DNAI7, DNAJA1, DNAJC16, DNAJC6, DNAL1, DNM1, DNM1L, DNM3, DNMT3A, DNMT3B, DOCK11, DOCK6, DOK1, DOK6, DOT1L, DPP10, DPP6, DPYSL3, DQX1, DRC4, DRP2, DUOX1, DUOX2, DUS3L, DUSP15, DUSP18, DUSP19, DUSP4, DVL1, DVL2, DYNC1H1, DYNC1I1, DYNC1I2, DYRK3, E4F1, EBF2, ECEL1, ECHDC2, EDN3, EEA1, EEF1A2, EFCC1, EFEMP2, EFNB3, EFS, EGF, EGR2, EGR3, EHBP1L1, EIF4EBP1, ELAVL2, ELK4, ELL3, ELMO3, ELMOD1, ELOA, ELOVL1, EMB, EMID1, ENDOU, ENTPD2, ENTR1, EOGT, EPAS1, EPB41L3, EPB41L5, EPHA4, EPHA5, EPHA7, EPHX4, EPM2A, EPYC, ERBB3, ERC2, ERG, ERICH4, ERMP1, ESM1, ESPL1, ESYT1, ETFBKMT, ETV4, EVA1B, EWSR1, EXOC3L1, EXOC4, EXOC6B, EXOSC8, EZH2, F2RL2, F3, F8, FAH, FAIM2, FAM117A, FAM149B1, FAM180A, FAM184B, FAM193B, FAM227A, FAM76B, FANCB, FANCE, FANCL, FAP, FAT3, FBXL12, FBXL6, FCMR, FES, FGF7, FGFR3, FGFR4, FHL3, FHOD1, FIGN, FILIP1, FLT3, FLVCR2, FMO4, FNBP4, FOXC1, FOXJ2, FOXO4, FOXS1, FRMPD4, FRY, FRZB, FSTL5, FUBP3, FUCA2, FXYD1, FXYD6, FYCO1, FZD2, FZD6, FZD7, G2E3, GABBR2, GABRA1, GABRA2, GABRA5, GABRB2, GABRB3, GABRG1, GABRG2, GAD1, GAL3ST1, GAL3ST4, GALNT13, GALNT14, GALNT16, GALNT17, GALNT9, GALR1, GAS7, GASK1B, GATM, GCFC2, GCNT2, GDA, GDAP2, GDPD1, GDPD2, GEMIN2, GET1, GFAP, GGT7, GIGYF1, GIMAP8, GJB2, GLDC, GLI1, GLIS2, GLRB, GLTP, GLTPD2, GNB3, GNG8, GOT1, GOT2, GPC1, GPC2, GPD1, GPLD1, GPR149, GPR157, GPR158, GPR52, GPR68, GPR85, GPT, GPX2, GREM1, GRIA1, GRID2, GRIK4, GRIN1, GRIP1, GRK4, GRM7, GRXCR2, GSDMD, GSPT2, GSTA4, GTF2A1L, GTF2IRD2, GTF3C2, GTPBP3, GUCY1B1, H4C2, HAPLN2, HAS2, HAUS7, HCAR1, HCN1, HDAC10, HDLBP, HECW1, HELZ2, HES5, HIC1, HIRIP3, HJURP, HMG20B, HMGB2, HMGN1, HMGN2, HMGN3, HNRNPDL, HNRNPH1, HNRNPH3, HOMER3, HOOK2, HOXA6, HOXB3, HOXB4, HOXC4, HOXC5, HOXD4, HPS1, HPS4, HR, HSD11B1, HSD17B13, HSD17B14, HSD3B7, HSP90AA1, HSPA12A, HSPA1A, HSPA4L, HSPA5, HSPA8, HSPB2, HTR1B, HTR2A, HTR2B, HTR3B, HTT, HUS1, IARS1, ICA1, IDUA, IFRD2, IGF1, IGF2BP2, IGFBP6, IGSF9, IKBKB, IKBKE, IL15, IL16, IL17RC, IL1R1, IL31RA, IL33, IL3RA, INA, INAFM1, ING5, INHA, INO80, INSC, INTS13, INVS, IQUB, IRF3, IRS1, IRS2, ISLR, ITFG2, ITGA11, ITGBL1, ITPRID2, ITPRIPL2, IVNS1ABP, JAG1, JAK1, JAKMIP2, JMJD7, JMJD8, KANK2, KANK3, KCNA4, KCNE3, KCNG1, KCNH1, KCNH5, KCNH7, KCNJ9, KCNK5, KCNMA1, KCNQ2, KCNQ3, KCNQ5, KCNT2, KCNV1, KCTD11, KCTD18, KDM6B, KDR, KIDINS220, KIF13B, KIF19, KIF1C, KIF20A, KIF3A, KIFAP3, KIFC2, KITLG, KLHL1, KLHL23, KLHL5, KMT2E, KMT5C, KNL1, KREMEN1, KRT10, KYAT3, L1CAM, LAMB2, LANCL3, LAT, LCAT, LCN12, LENG8, LEPR, LFNG, LGI2, LGI3, LGI4, LGR5, LIFR, LIG4, LILRB4, LIMCH1, LIME1, LIMS2, LLGL2, LMBR1L, LMBRD2, LMTK1, LMTK2, LNPEP, LNPK, LONP2, LOXL3, LPAR1, LPAR4, LPAR6, LPCAT2, LPIN1, LPIN3, LRCH1, LRCH4, LRFN2, LRFN5, LRPPRC, LRRC1, LRRC23, LRRC36, LRRC71, LRRC8C, LRRN1, LRRN2, LRSAM1, LUC7L3, LURAP1, LY6G6D, LZTS2, MAB21L3, MAG, MAGED1, MAGEE1, MAL2, MAN2C1, MAOB, MAP1A, MAP1B, MAP2, MAP4, MAP4K4, MAP7D2, MAP7D3, MAP9, MAPKBP1, MARCKS, MASP1, MASP2, MAU2, MBD6, MBOAT1, MBP, MCAT, MCTP2, MDGA1, MDGA2, MDK, MDM4, MED12, MED18, METRN, METTL9, MFAP2, MGLL, MICAL3, MICB, MIER2, MIIP, MITF, MLLT10, MMP16, MMP2, MNMIP1, MOV10, MRAP2, MRGBP, MRGPRE, MRGPRX1, MROH7, MSH5, MTA2, MTERF1, MTMR11, MTMR9, MTSS2, MUTYH, MVB12B, MXD1, MXD4, MYH6, MYH7, MYH7B, MYO19, MYO5A, MYO9A, MYO9B, MYOC, MYOF, MYOM2, MZF1, NAA40, NAB2, NACAD, NALCN, NAP1L3, NAPB, NAPRT, NCEH1, NCMAP, NDE1, NDN, NDOR1, NDRG1, NDRG4, NDST2, NDUFS1, NECAB1, NECAP2, NEDD1, NEFH, NELL2, NEMP2, NES, NETO1, NETO2, NF2, NFASC, NFATC1, NFATC4, NFKB2, NFKBIZ, NFRKB, NFXL1, NGFR, NHERF4, NHLRC2, NIBAN2, NID2, NIPAL1, NIPSNAP3B, NKD2, NLGN1, NMNAT1, NOCT, NOG, NOTCH1, NOTCH4, NPAS2, NPHP3, NPPA, NPR3, NPTN, NPTX1, NPTX2, NPTXR, NPY2R, NR1H3, NR2F1, NR2F2, NRBP2, NRCAM, NREP, NRIP3, NRROS, NRXN1, NRXN3, NSF, NT5DC2, NTN1, NTN4, NTNG1, NVL, NXF1, NXPE1, NXPH1, OGFOD1, OGT, OLFM3, OLFML2B, OMG, OPRL1, OPRM1, OSBPL5, OSR2, P2RX3, P2RX5, P2RX7, P3H1, P3H3, PABPN1, PACS1, PADI2, PAGR1, PAK3, PAN2, PANX1, PAPPA, PAQR6, PAQR9, PARM1, PCDH18, PCDH7, PCDH9, PCDHA4, PCDHB3, PCDHB8, PCGF1, PCGF2, PCLO, PCNX1, PCOLCE, PCOLCE2, PCSK2, PCSK4, PCYT2, PDE4C, PDE4DIP, PDGFRB, PDIA5, PDK3, PDK4, PDLIM1, PDP1, PDZD7, PEA15, PELI2, PELI3, PENK, PER3, PFKP, PGAP4, PGGT1B, PGK1, PGM2L1, PHACTR2, PHC1, PHF1, PHF10, PHF12, PHLDB1, PHYHIPL, PI15, PI16, PI4KA, PIDD1, PIK3C2B, PIPOX, PJA2, PKD2, PKDCC, PKIB, PKM, PLA2G4B, PLA2G5, PLAAT3, PLAG1, PLAGL2, PLCD1, PLCD3, PLD2, PLEKHA4, PLEKHA5, PLEKHA7, PLEKHB1, PLEKHD1, PLEKHG2, PLEKHG5, PLEKHH2, PLEKHJ1, PLEKHN1, PLK3, PLK5, PLPPR4, PLS1, PLS3, PLXNA2, PLXNB3, PMP2, PNISR, PNN, POGLUT2, POLM, POLR1H, POLR3GL, POMGNT2, POU3F2, POU4F3, POU6F1, PPFIA2, PPFIBP1, PPM1E, PPME1, PPP1R16B, PPP2R1B, PPP4R4, PRDM9, PRELID3A, PREPL, PRICKLE3, PRKAA2, PRKAB1, PRKAR1B, PRKCB, PRKCQ, PRKD2, PRODH, PROKR2, PROM1, PROSER1, PRP4K, PRPF38B, PRPH, PRR18, PRR5, PRRG4, PRRT1, PRRT3, PRSS53, PRX, PSAP, PSEN2, PSMD1, PSMD6, PTBP1, PTCH1, PTCH2, PTGER1, PTGER4, PTGR2, PTMS, PTPN13, PTPN21, PTPRN, PTPRR, PTPRT, PTPRU, PWWP2A, PXDN, PXN, PYGB, PYROXD2, QKI, RAB13, RAB26, RAB34, RAB3GAP2, RAB3IL1, RAB7B, RAD54L, RAMP1, RANBP6, RAPGEF3, RAPSN, RARA, RARG, RASGEF1C, RASGRP1, RASL12, RASSF3, RBBP9, RBM3, RBM33, RBM39, RBM5, RBMX, RBPMS2, RDM1, REEP1, REM1, RENBP, REPIN1, RESP18, RET, RFX1, RFX2, RGL2, RGL3, RGS16, RGS17, RGS20, RHBDF1, RHBDF2, RHBDL1, RHOBTB1, RHOBTB3, RHOJ, RHPN1, RIC3, RIMS2, RIPK1, RIPK2, RLBP1, RND1, RNF141, RNF152, RNPC3, RNPEPL1, ROBO1, ROBO2, ROBO4, ROCK1, RREB1, RSPO2, RSRP1, RTBDN, RTN1, RTN3, RTN4, RUFY1, RUNDC3B, RUNX2, RXRB, RXRG, RYR2, S100A3, S100B, SACK1F, SALL1, SAMD4A, SAMD5, SARDH, SARM1, SAT1, SAT2, SAXO6, SBSN, SCAMP1, SCARA5, SCARF2, SCD5, SCG2, SCG3, SCG5, SCN10A, SCN1A, SCN3A, SCN8A, SCN9A, SCRIB, SCRN2, SDC1, SDSL, SEC14L1, SEC14L5, SECISBP2, SECISBP2L, SELENBP1, SEMA3C, SEMA4C, SEMA4G, SEMA6C, SEPTIN2, SERINC1, SERINC2, SERPINA1, SERPINB2, SERPINB8, SERPINI1, SETDB1, SEZ6L, SEZ6L2, SFI1, SFSWAP, SFXN2, SGPP2, SGTB, SH3BP1, SH3BP5, SH3GL1, SH3PXD2A, SHC4, SHISA3, SHROOM3, SHTN1, SI, SIGLEC5, SIPA1, SKP2, SLAIN2, SLC12A3, SLC12A4, SLC13A4, SLC16A11, SLC16A13, SLC16A14, SLC16A7, SLC17A6, SLC22A2, SLC22A23, SLC22A6, SLC22A8, SLC24A2, SLC25A10, SLC25A35, SLC25A42, SLC26A6, SLC27A1, SLC28A2, SLC2A10, SLC2A3, SLC35G2, SLC36A1, SLC36A2, SLC38A3, SLC38A6, SLC39A6, SLC3A1, SLC41A2, SLC41A3, SLC43A1, SLC43A3, SLC45A1, SLC49A3, SLC4A3, SLC4A8, SLC50A1, SLC5A7, SLC6A1, SLC6A12, SLC6A13, SLC6A15, SLC6A17, SLC6A8, SLC75A1, SLC7A11, SLC7A14, SLC8A1, SLC8A3, SLC8B1, SLC9A3, SLC9A7, SLC9A9, SLCO1C1, SLCO5A1, SLFN13, SLIT1, SLITRK3, SMARCA1, SMC1A, SMIM5, SMO, SMOC2, SMOX, SMPD2, SMPD3, SMTN, SNAP91, SNCA, SNED1, SNN, SNRNP48, SNRNP70, SOCS2, SORBS3, SORCS3, SOX11, SOX13, SOX17, SOX8, SOX9, SP140, SPACA6, SPAG8, SPATA21, SPHK1, SPHKAP, SPOCK1, SPOCK2, SPOCK3, SPP1, SPPL2B, SPRY1, SPTB, SPTLC3, SRA1, SREK1, SRGAP1, SRPK3, SRRM1, SRRM2, SRSF11, SRSF2, SRSF5, SRSF6, SRSF7, SRSF9, SS18, SSH3, SSX2IP, ST6GALNAC2, ST8SIA1, ST8SIA3, STAC2, STARD8, STAT3, STEAP2, STEAP3, STK36, STK38, STK39, STMN2, STOML1, STRBP, STRN4, STX4, STXBP1, STXBP5L, SUPT20H, SUSD2, SV2A, SV2B, SV2C, SVIP, SYCE3, SYDE2, SYN2, SYNE3, SYNGAP1, SYNGR3, SYNJ1, SYP, SYT11, SYT2, SYT4, SYTL3, TAC1, TAF15, TAF1C, TAF1D, TAGLN3, TAMALIN, TAP2, TARS3, TAS1R1, TBC1D19, TBC1D25, TBX18, TBX19, TCF3, TCF4, TCF7L1, TCF7L2, TCIRG1, TCP11L1, TEAD2, TEAD3, TEC, TENM4, TESK2, TFAP2A, TFEB, TFRC, TGDS, TGFBI, TGM2, TGM4, THBS3, THOC1, THSD7A, THSD7B, THUMPD2, TIA1, TIAL1, TJAP1, TKTL1, TLCD1, TLE2, TMEFF2, TMEM126A, TMEM130, TMEM132E, TMEM134, TMEM144, TMEM150A, TMEM169, TMEM178B, TMEM202, TMEM216, TMEM255A, TMEM256, TMEM38A, TMEM39B, TMEM45A, TMEM59L, TMEM63C, TMOD1, TMPRSS13, TMPRSS2, TMPRSS5, TMX2, TMX4, TNFRSF11B, TNFRSF21, TNFRSF25, TNFSF12, TNFSF13, TNIP2, TNR, TNS3, TOE1, TOM1L1, TOMM70, TP53INP2, TPCN1, TPCN2, TPH2, TPP2, TRAF1, TRAFD1, TRDMT1, TREM2, TRERF1, TRIM11, TRIM34, TRIM39, TRIM41, TRIM5, TRIM69, TRIOBP, TRIP6, TRIT1, TRMT13, TRMT2A, TROAP, TRPA1, TRPC5, TRPM8, TRPV2, TRPV3, TSEN15, TSLIG3C, TTBK2, TTC12, TTC14, TTC19, TTC39B, TTC7A, TTLL13, TTLL9, TTYH1, TUBA4A, TUBB2A, TUBB2B, TUBB3, TUBB4B, TUBE1, TVP23A, TXNIP, TXNRD1, TYK2, UACA, UAP1L1, UBA7, UBASH3B, UBE4A, UBN2, UBP1, UCKL1, UGGT1, ULK3, UNC13B, UNC5C, UPF3A, UPK3A, USHBP1, USP16, USP21, USP40, USP5, USP53, USP6NL, USP9X, VAMP5, VAMP8, VCP, VCPIP1, VEGFA, VPS25, VTN, WARS1, WBP1, WDFY2, WDR86, WFDC1, WFS1, WIPI1, WNT5A, WNT7A, WSB1, WWTR1, XK, XRCC1, YAP1, YBX1, YBX2, YJU2B, ZBED3, ZBTB40, ZBTB48, ZBTB49, ZBTB7B, ZC3H12A, ZC3H7A, ZCCHC2, ZCCHC24, ZCCHC7, ZCCHC8, ZDHHC15, ZEB2, ZFP36, ZGPAT, ZIC1, ZIC2, ZIC4, ZKSCAN8, ZMYM3, ZMYM6, ZMYND10, ZMYND11, ZNF219, ZWINT

Column: DataSheet6.xls-neuropathic_pain_models-CCI_with_memory_impairment
Caption: Click here for additional data file
Genes (98): ABHD10, ADAM32, ALB, ALOXE3, ANKRD1, ANO2, APH1B, APOC1, APOLD1, ARC, BAIAP3, BMP4, BTG2, C4B, CALB1, CALB2, CARTPT, CBLN1, CCN1, CD151, CD3E, CFTR, CLIP3, CLSPN, CTXN3, DCHS2, DCST1, DGCR2, DUSP5, ENPP3, ETNPPL, FAM111A, FKBP6, GDF7, GIMAP4, GJA5, GPR160, GRIFIN, H2AC12, HEPH, HMGCS2, HPD, HPRT1, IRAG1, ITGAL, ITPRID1, KCNV2, KIF14, KLHL14, LAMA1, LGALS9, LILRB3, LIPG, LRRC25, MEI1, MFF, MGAT2, MKI67, MRPL53, NDUFA10, NFS1, NTRK1, NWD1, NXPH3, OCLN, OPN4, OTOP3, OXTR, P2RY10, PCDHB6, PNPLA2, PRG4, PRLHR, PTGER3, RARRES1, RIN1, ROMO1, RPL39L, RPUSD2, SH2D4B, SIX2, SLC18A1, SLC24A5, SLC27A2, SLC2A9, SLC5A11, SOX18, SULT1A1, TBCB, TIPIN, TMEM106A, TMEM91, TNNT1, TRMT61A, TSC22D4, TWIST1, VWC2L, YIPF7

Column: DataSheet6.xls-neuropathic_pain_models-SNI_CCI
Caption: Click here for additional data file
Genes (15): ARHGDIB, BSN, FERMT3, GPNMB, IL13RA1, LCP1, NRP1, PARP9, REG3A, SLC7A7, SLCO2B1, TSPAN8, VGF, ZFP36L1, ZFP36L2

Column: DataSheet6.xls-neuropathic_pain_models-CCI_CCI_with_memory_impairment
Caption: Click here for additional data file
Genes (13): ADAMTS2, BCL6B, CLCF1, HEYL, HSPB1, LAMC3, LSP1, PHYHD1, PHYKPL, PLA2G3, PNPLA7, RBP1, TPBG

Column: DataSheet6.xls-cognitive_disorder_model-AD
Caption: Click here for additional data file
Genes (1887): AAK1, AASDH, ABCA6, ABHD17B, ABHD18, ABLIM1, ABRACL, ABRAXAS2, ACOT11, ACOT7, ACP1, ACSL1, ACSL5, ACTG1, ACTN1, ACTR10, ACVR1C, ACVR2A, ADAM22, ADAMTS1, ADAMTS6, ADARB1, ADCY9, ADCYAP1R1, ADD2, ADGRB3, ADGRE2, ADGRV1, ADI1, ADORA3, ADPRS, ADRA1A, ADRB1, AEBP1, AFF4, AFG2A, AGAP4, AGFG1, AGFG2, AGGF1, AGTPBP1, AHCTF1, AHCYL1, AHNAK, AIG1, AIRE, AJAP1, AK5, AKAP19, AKAP5, AKAP6, AKAP8L, AKR1A1, AKR7A2, AKT2, ALAS1, ALDH1L2, ALDH3B2, ALDOB, ALG13, AMACR, AMER2, AMFR, AMMECR1, AMOTL1, ANK3, ANKH, ANKLE2, ANKUB1, ANLN, ANO3, ANTXR2, AP1AR, AP1G1, AP1G2, AP3D1, AP4E1, AP5S1, APAF1, APBB2, APEH, APLN, APOOL, APPBP2, AQP1, AR, ARAF, ARFGEF1, ARHGAP17, ARHGAP20, ARHGAP26, ARHGAP42, ARHGAP45, ARHGAP5, ARHGEF12, ARHGEF26, ARID1B, ARIH1, ARK2C, ARL17A, ARL4D, ARL6IP1, ARMC8, ARMCX1, ARMCX2, ARMCX3, ARMH4, ARPC5L, ARPP21, ARRDC1, ASAH2B, ASAP1, ASB13, ASB16, ASB2, ASB3, ASB4, ASPH, ATE1, ATF7IP, ATG10, ATG7, ATL1, ATOH7, ATP11A, ATP11C, ATP1B4, ATP2A2, ATP2B3, ATP5F1B, ATP5MC1, ATP5MC3, ATP5MF, ATP5MJ, ATP5PF, ATP6AP2, ATP6V0A2, ATP6V0E1, ATP6V1A, ATP6V1E1, ATP6V1G1, ATPAF1, ATRX, ATXN7L1, AURKAIP1, AVIL, AVL9, B3GALT2, B3GAT3, B3GNT6, B4GALNT1, B4GALT1, B4GALT4, B4GALT5, BABAM2, BASP1, BAZ2A, BCAP31, BCAT1, BCL7A, BDP1, BEX2, BEX5, BFAR, BHLHE22, BHLHE40, BICD2, BID, BLOC1S1, BLTP2, BLTP3A, BLVRA, BMAL1, BMERB1, BMPR1B, BOD1, BOP1, BPTF, BRD1, BRD2, BRD4, BRI3, BRICD5, BRWD1, BRWD3, BTBD19, BTD, BTF3L4, BTG3, BZW1, C11orf68, C11orf87, C16orf46, C18orf54, C19orf25, C1QBP, C1R, C1orf162, C1orf21, C1orf52, C1orf53, C2orf69, C4A, C4orf36, C5AR2, C6orf118, C8orf34, C8orf58, C9orf85, CABP1, CACNA1A, CACNB3, CACUL1, CADM2, CADM4, CADPS, CALCRL, CALD1, CALN1, CALR, CAMK1D, CAMK2D, CAMK2N1, CAMK2N2, CAMK4, CAMKK2, CAPS2, CARD16, CARMIL3, CASP10, CASP7, CATSPER2, CAVIN1, CBL, CBLB, CBR4, CCDC107, CCDC117, CCDC13, CCDC152, CCDC163, CCDC22, CCDC40, CCDC59, CCDC85A, CCM2, CCN6, CCNA2, CCNDBP1, CCSAP, CCT4, CCT6A, CCT7, CD109, CD40, CD7, CD9, CD99, CD99L2, CDADC1, CDC20B, CDC37L1, CDC40, CDC42EP2, CDC42EP5, CDC42SE2, CDC5L, CDC73, CDH2, CDH5, CDIP1, CDIPT, CDK14, CDK17, CDK18, CDK2AP1, CDK5R1, CDK8, CDKN1A, CDKN1B, CDKN2C, CDR2L, CDYL, CDYL2, CECR2, CELF2, CEP126, CEP295, CEP350, CEP70, CFAP418, CFAP54, CFAP70, CFAP91, CFC1B, CFH, CFLAR, CHD6, CHD7, CHERP, CHGB, CHIC1, CHM, CHMP1A, CHRDL1, CHRNA10, CIAO1, CIMIP2A, CIMIP2B, CIRBP, CITED2, CIZ1, CKAP4, CLASP1, CLCN4, CLDN10, CLDND1, CLEC11A, CLMN, CLN8, CLPTM1L, CLRN3, CMIP, CMSS1, CNMD, CNOT4, CNPY3, CNRIP1, CNTNAP4, CNTNAP5, COA5, COA6, COA8, COCH, COL1A2, COL4A3, COL4A5, COL5A2, COL6A6, COL7A1, COMMD3, COPS8, COQ8B, COQ9, COX17, CPD, CPEB2, CPM, CPNE4, CREB3L1, CREBBP, CREBRF, CREBZF, CRK, CRP, CRYM, CSGALNACT1, CSNK1E, CSPP1, CSRP2, CT45A1, CTBP2, CTDSP2, CTNNA1, CTNNA3, CTPS2, CTSL, CWC25, CXCL14, CXCL2, CXCR4, CYB5B, CYP20A1, CYP26B1, CYP27C1, CYP2D6, CYP2E1, CYP4V2, CYRIB, CYTH2, CYTIP, DACT3, DAPP1, DARS1, DAZAP1, DCAF1, DCAF12, DCAF5, DCAF6, DCBLD2, DCDC2, DCTN4, DCUN1D5, DDX17, DDX24, DDX28, DDX55, DDX59, DEFB103A, DENND1B, DERL3, DGKH, DGUOK, DHFR, DHRS13, DHX15, DHX34, DICER1, DIPK1C, DIRAS2, DIS3L, DKK1, DLG2, DMAC1, DMAC2L, DMRTC1, DNAH14, DNAJA4, DNAJC10, DNAJC2, DNAJC22, DNAJC24, DNAJC3, DNAJC6, DNAJC9, DOCK5, DOCK7, DOK1, DOK5, DOP1B, DPH3, DPH5, DPP8, DR1, DRAM2, DRAP1, DST, DTWD1, DUT, DVL2, DXO, DYNC1I1, DYNC1LI2, DYNC2H1, DYNLL1, DYNLT2, EARS2, EBNA1BP2, ECI2, EDEM3, EEF1AKMT1, EEF2, EFCAB14, EFCAB7, EFEMP1, EFEMP2, EFR3B, EFS, EGLN3, EGR1, EHBP1L1, EHMT1, EID2, EID2B, EID3, EIF1AY, EIF2AK2, EIF3C, EIF3J, EIF3L, EIF4E3, ELAVL2, ELL2, ELMOD1, ELP1, ELP5, EMC1, EMC4, EME2, EMG1, EMILIN2, EMP1, EMX2, EN2, ENO2, ENPP2, ENSA, ENTPD4, ENY2, EPB41L2, EPHA3, EPHA4, EPHA5, EPHB6, EPM2A, EPPIN, EPS15L1, EPS8L2, ERAP1, ERAP2, ERBIN, ERCC6, ERF, ERG, ERICH3, ERVW-1, ESF1, ESYT2, ETFBKMT, ETFDH, ETNK1, ETV1, EVI5, EXOC1, EXOC5, EXOC6, EXOG, EXOSC6, EXT2, EYA1, EZH1, EZR, FAABTP, FABP3, FADS1, FAM107A, FAM124A, FAM133A, FAM13B, FAM162A, FAM171A2, FAM171B, FAM181B, FAM204A, FAM219B, FAM234B, FAM43A, FAM53B, FAM78B, FANCM, FARP1, FAS, FASLG, FAT3, FAXDC2, FBLN1, FBRSL1, FBXL16, FBXL17, FBXL2, FBXO16, FBXO32, FBXO42, FBXO7, FBXO9, FBXW7, FCER1G, FCHSD1, FCHSD2, FDFT1, FDXR, FER, FGD2, FGF13, FGF9, FGFR1OP2, FGFRL1, FHIP2A, FIGN, FKBP1A, FKBP5, FKBP7, FLACC1, FLII, FLNB, FLOT1, FLOT2, FLT1, FNIP2, FOXD2, FOXF1, FOXG1, FOXN3, FOXO6, FRMD3, FSD1L, FUS, FXYD7, FYB1, FZD3, FZR1, G3BP1, GAB1, GABRA1, GABRA5, GABRB1, GABRB2, GABRB3, GAK, GALK2, GALNT15, GALNT2, GAP43, GAREM1, GARIN2, GARRE1, GCC1, GCGR, GDI1, GFAP, GFM2, GFPT1, GGNBP2, GGT1, GGTLC2, GHRL, GID8, GIGYF2, GIMAP1, GIMAP8, GJA1, GJA4, GLIPR1, GLIPR1L1, GLS, GLT1D1, GLTP, GLUD1, GLYR1, GMDS, GNA12, GNAI1, GNAO1, GNB1L, GNB5, GNG10, GNG12, GNL3, GNPTG, GOLGA3, GOLIM4, GOSR2, GPALPP1, GPD2, GPM6B, GPR161, GPR26, GPR84, GPRASP2, GPT2, GRB14, GRIN2D, GRIP1, GRK3, GRK4, GRM1, GRM5, GSKIP, GSTA4, GSTM1, GTF2IRD2, GTPBP1, GTSF1L, GUCA1B, GUCY1B1, GUK1, GYG1, H1-0, H2AJ, H3-3A, H4C8, H4C9, HACD3, HAP1, HAPLN1, HBA1, HCCS, HDIP1, HECTD4, HEMK2, HENMT1, HERC6, HEY1, HFE, HGS, HGSNAT, HHIP, HINT3, HIP1R, HK1, HLA-DRA, HLF, HM13, HNRNPA1, HNRNPC, HNRNPD, HNRNPH1, HNRNPH2, HNRNPL, HNRNPLL, HNRNPU, HOMER1, HOOK1, HOPX, HOXB6, HPN, HR, HRH1, HS6ST2, HSBP1, HSP90AA1, HSP90AB1, HSPA4, HSPA4L, HSPA8, HSPB6, HSPB8, HSPH1, HUNK, IDH3B, IDS, IER3, IFI44, IFT22, IFT54, IFT81, IFTAP, IGFALS, IGFBP4, IGL, IKZF2, IKZF4, IL17RB, IL1R1, INIP, INSIG1, IP6K3, IPCEF1, IPO7, IPO8, IPPK, IRF2BP2, IRGQ, ITFG1, ITFG2, ITGA4, ITGA6, ITGA8, ITGB8, ITGBL1, ITM2C, ITPKA, ITPRIP, ITSN2, IVD, JAG1, JMY, JPH1, JPH3, JPH4, JTB, KALRN, KANK1, KARS1, KAT2B, KAT6A, KAT8, KBTBD6, KCNB1, KCNB2, KCNC4, KCNE4, KCNH1, KCNIP2, KCNIP3, KCNJ4, KCNT2, KCTD4, KDM5A, KDM5B, KDSR, KHDRBS1, KIAA1549, KIAA1549L, KIF13A, KIF1A, KIF1B, KIF21A, KIF3A, KIF5A, KIF5C, KIF6, KIN, KLC4, KLHDC3, KLHL12, KLHL15, KLHL23, KLHL27, KLHL34, KLHL42, KLRC2, KMT2A, KMT2C, KMT2E, KMT5A, KPNA1, KPNA2, KPNA6, KPNB1, KRABD5, KRAS, KRI1, KRIT1, KRR1, KRT10, KSR2, L3MBTL3, LACTB2, LAMC1, LAMTOR5, LAPTM4B, LARP1B, LCMT1, LCN10, LCN12, LCOR, LDHB, LDLRAD4, LEMD3, LGALSL, LHX2, LHX9, LIFR, LIMA1, LIMCH1, LIN7C, LINGO2, LINS1, LIPE, LITAF, LIX1L, LLGL1, LMLN, LMO4, LMO7, LMTK1, LNPK, LOC102724197, LOC730098, LONP2, LONRF2, LPIN2, LRATD1, LRATD2, LRFN1, LRP4, LRP8, LRRC2, LRRC28, LRRC37A3, LRRC37B, LRRC39, LRRC4C, LRRC7, LRRC8B, LRRC8D, LRRFIP1, LRRN1, LSM10, LSM11, LTBP1, LTF, LUC7L2, LUC7L3, LYNX1, LYRM2, MAB21L2, MACROD1, MAFG, MAGEB2, MAGED4, MAGEE1, MAGOHB, MAL, MAML1, MAMSTR, MAN1A1, MAP2K1, MAP2K7, MAP3K15, MAP3K2, MAP3K20, MAP4, MAP4K4, MAP7, MAPK12, MAPK14, MAPK15, MAPK1IP1L, MAPK8, MAPRE1, MARCHF6, MARCKS, MARK1, MARK4, MAT2A, MAU2, MBD1, MBD5, MBIP, MCCC1, MCF2, MCF2L, MCM3AP, MCM4, MCM8, MDH2, MDM2, MDM4, MECOM, MED1, MED13L, MED14, MED28, MED30, MEIG1, MEIOC, MEN1, MEPE, METTL14, METTL15, METTL26, METTL6, METTL8, MFSD6, MFSD6L, MGAT4B, MGLL, MIA2, MICALL2, MICOS10, MIER2, MIGA1, MINDY4, MINK1, MIS18A, MLF1, MLLT11, MMGT1, MMP16, MOB4, MOCS1, MORN1, MORN3, MPC2, MPRIP, MPZL2, MPZL3, MRGPRX4, MROH2B, MRPL22, MRPL41, MRPL47, MRPS22, MRPS24, MRPS25, MRPS9, MSH6, MSRB2, MSTO1, MT2A, MTAP, MTCL3, MTERF4, MTF2, MTFR1L, MTHFS, MTHFSD, MTSS2, MTUS1, MTX3, MUC20, MX2, MYH9, MYL12A, MYLIP, MYO1B, MYO5A, MYOD1, MYT1, NAA15, NAA25, NAE1, NAIP, NAMPT, NAP1L2, NAP1L5, NBN, NBPF14, NCALD, NCAM1, NCAPH2, NCOA7, NDE1, NDFIP2, NDN, NDRG3, NDRG4, NDUFA2, NDUFA7, NDUFAB1, NDUFAF8, NDUFS1, NDUFS8, NEDD4L, NEFH, NEFL, NEFM, NEK11, NEK4, NELFCD, NELL1, NETO1, NFATC3, NFE2L1, NFE2L3, NFKBIB, NFX1, NHERF1, NIBAN2, NIP7, NIPAL1, NIPBL, NIPSNAP1, NKIRAS1, NKTR, NLGN1, NLGN4X, NLK, NLN, NMNAT2, NOG, NOM1, NOSIP, NPAS1, NPC1, NPHP1, NPR2, NR1D2, NR2C2AP, NR2F2, NRDC, NRF1, NRIP3, NRXN1, NRXN3, NSG1, NSMCE3, NT5C3A, NTPCR, NUB1, NUDT10, NUDT11, NUDT12, NUDT13, NUDT16, NUMA1, NUMB, NUS1, NYX, OCIAD1, OCRL, ODAD4, OFD1, OLA1, OLFM3, OLIG2, OPA1, OPA3, OR7C1, ORC2, OSBP2, OSBPL10, OSBPL3, OSMR, OTUD5, OXCT1, PABIR1, PABPN1, PADI1, PAGR1, PALM2AKAP2, PAPLN, PAQR5, PARD6B, PARVG, PATL1, PAWR, PAX6, PAXIP1, PCBD1, PCCA, PCDH20, PCDHB13, PCDHB3, PCDHGA11, PCDHGB5, PCDHGB7, PDAP1, PDC, PDCD7, PDCL, PDE3B, PDE4C, PDE4D, PDE4DIP, PDE7B, PDHB, PDLIM4, PDLIM5, PDS5B, PDXK, PDXP, PDZD11, PDZD8, PELI3, PELO, PEX11B, PEX13, PEX19, PEX6, PFDN2, PFKM, PGAM1, PGAP1, PGBD1, PGLS, PGM2L1, PHAF1, PHC3, PHF1, PHF20, PI15, PI4KA, PIEZO2, PIGL, PIH1D2, PIK3R2, PIN4, PINX1, PIP4K2A, PITPNA, PITPNB, PITPNM3, PKN2, PLA2G2A, PLAC8L1, PLAT, PLCB1, PLCD1, PLCL2, PLEKHA6, PLEKHH2, PLEKHM3, PLIN5, PLK2, PLOD3, PLTP, PLXNA1, PLXNA4, PLXNB1, PM20D2, PMEPA1, PMPCB, PNN, POFUT1, POLH, POLR2C, POLR2J2, PORCN, POTEM, POU3F2, PP2D1, PPARA, PPARGC1A, PPFIA3, PPFIBP1, PPHLN1, PPP1R11, PPP1R21, PPP1R27, PPP1R3C, PPP1R7, PPP2R2B, PPP2R3A, PPP3CA, PPP3CC, PPP3R1, PPP4R4, PRB1, PRCC, PRCP, PRDM2, PREP, PRICKLE2, PRKAR2A, PRKCQ, PRKCSH, PRKD2, PRKX, PRMT1, PRMT3, PRMT5, PRMT8, PROM2, PROSER3, PRPF3, PRPF38A, PRR11, PRR3, PRRT3, PRRX1, PSEN1, PSG2, PSIP1, PSMA1, PSMB2, PSMB4, PSMC2, PSME3IP1, PSPC1, PSPH, PTCD3, PTCH1, PTCHD1, PTER, PTMA, PTPA, PTPMT1, PTPN13, PTPN18, PTPRF, PTPRK, PTPRN2, PTRH1, PUF60, PURB, PUS10, PXYLP1, QDPR, R3HDM1, RAB29, RAB3GAP1, RAB40C, RAB6A, RAB9B, RABEP1, RABGAP1, RABGGTB, RAD51B, RAD51D, RALGAPA1, RANBP2, RAP1GDS1, RAPGEF2, RAPGEF3, RAPGEF4, RAPGEF5, RAPH1, RASGRP2, RASL11A, RASSF8, RBAK, RBCK1, RBFOX1, RBIS, RBM15B, RBM17, RBM24, RBM26, RBM6, RBM8A, RBMS1, RBMS3, RBP4, RBPMS, RC3H2, RDH11, REEP5, REL, RELA, REPIN1, REPS2, RFC3, RFTN2, RFX4, RGL2, RGS10, RHBDD1, RHBDD3, RHOA, RHOBTB3, RHOF, RHOJ, RHOQ, RILPL2, RIMOC1, RIMS1, RIMS2, RIOX2, RND2, RNF141, RNF149, RNF24, RNH1, RNMT, RNPEPL1, RO60, ROBO2, ROCK2, RPAIN, RPE, RPL10A, RPL11, RPL18, RPL22, RPL23, RPL27, RPL31, RPL37A, RPLP0, RPLP2, RPP38, RPRD2, RPS19BP1, RPS2, RPS26, RPS28, RPS6KA6, RPS6KB2, RPUSD3, RRAGA, RRAGB, RRH, RRP1B, RRP8, RS1, RSKR, RSPO2, RTCA, RTL8C, RTN1, RTN4, RTP5, RTTN, RUBCN, RUNDC1, RUNDC3A, RUSC1, RWDD1, RWDD2B, RXFP1, SACS, SALL2, SALL3, SAMD14, SAMD3, SAMD4B, SANBR, SARM1, SAV1, SAXO2, SCAF11, SCAMP2, SCARA3, SCARF1, SCD5, SCG2, SCLY, SCN2A, SCN3B, SCN8A, SCN9A, SCUBE3, SDR16C5, SEC11A, SEC23B, SEC61A2, SEC61G, SEC62, SEC63, SEH1L, SEL1L, SELENOH, SELENOO, SELENOP, SEMG2, SENP1, SENP2, SEPHS2, SERBP1, SERINC3, SERPINA3, SERPINE1, SERTAD2, SERTAD3, SERTM1, SESN3, SETD5, SEZ6, SF1, SF3A3, SF3B4, SFSWAP, SFXN1, SGMS2, SGSH, SGTB, SH3BGRL2, SH3KBP1, SH3TC1, SHB, SHISA4, SHISA6, SHISA9, SHPRH, SHROOM1, SIAH2, SIGLEC6, SIK2, SIRPA, SIRT3, SKP1, SLAMF8, SLC13A4, SLC14A1, SLC16A7, SLC19A3, SLC1A2, SLC25A11, SLC25A14, SLC25A23, SLC25A27, SLC25A3, SLC25A6, SLC27A1, SLC29A1, SLC30A3, SLC30A4, SLC30A5, SLC30A6, SLC35A3, SLC35B1, SLC35B2, SLC35D2, SLC35D4, SLC35E1, SLC35F3, SLC37A3, SLC38A9, SLC39A11, SLC44A1, SLC44A2, SLC45A3, SLC46A1, SLC4A7, SLC60A1, SLC6A1, SLC7A11, SLC9A5, SLCO1A2, SLF2, SLITRK1, SLITRK4, SLX4, SMAD1, SMAD5, SMAD9, SMAP2, SMARCC1, SMC1A, SMCO4, SMIM7, SMOX, SMYD4, SNAP25, SNAPC3, SNCA, SNF8, SNRNP35, SNRPD1, SNRPE, SNTB2, SNX15, SNX21, SNX25, SNX27, SNX29, SNX31, SOBP, SOCS3, SOCS4, SOD2, SON, SOWAHC, SOX10, SOX11, SOX2, SOX5, SOX9, SP1, SP110, SPAG5, SPARC, SPAST, SPATA12, SPATS2L, SPCS1, SPEN, SPIN4, SPP1, SPRYD4, SPTBN1, SPTLC2, SPTLC3, SPTY2D1, SQLE, SQSTM1, SRD5A1, SREK1, SRGAP1, SRGAP2C, SRI, SRP72, SRPRB, SRPX2, SRRM4, SRSF1, SRSF2, SRSF3, SRSF6, SRSF7, SSB, SSBP1, SSBP2, SSBP4, SST, ST3GAL2, ST3GAL5, ST6GALNAC5, ST7, STAC3, STAG2, STARD9, STAT1, STAT5A, STEAP3, STIM2, STK10, STK11IP, STK17A, STKLD1, STMN3, STMP1, STOM, STOML1, STON2, STRAP, STRBP, STRIP2, STRN, STRN3, STX10, STX1B, STYX, SUDS3, SULT1C4, SUOX, SUPT20H, SUPT4H1, SUPT6H, SUPT7L, SV2A, SVIP, SYNE2, SYNJ2, SYNM, SYNPO2, SYP, SYT1, SYT17, SYT7, SYTL3, TAB2, TACC1, TAF1A, TAF8, TAFA1, TAMM41, TBC1D1, TBC1D8B, TBL1X, TBL1XR1, TBX3, TCEAL2, TCEAL3, TCF4, TCF7, TCP11L2, TCTA, TES, TET1, TFDP2, TGFBR3, THAP6, THBD, THEMIS2, THRB, TIMM10, TIMM21, TIMM44, TIMP3, TINF2, TIRAP, TK2, TLCD2, TLCD4, TLR4, TM2D3, TM9SF1, TMBIM6, TMC7, TMC8, TMCC3, TMEM128, TMEM129, TMEM132B, TMEM132E, TMEM145, TMEM167A, TMEM170A, TMEM179B, TMEM185A, TMEM196, TMEM200A, TMEM213, TMEM234, TMEM260, TMEM267, TMEM33, TMEM39A, TMEM67, TMEM94, TMOD1, TMTC2, TMX4, TNFRSF10A, TNFRSF10D, TNFRSF1A, TNK2, TNKS, TNPO1, TNPO2, TNPO3, TNRC6B, TNS1, TOMM70, TOR1AIP2, TOR3A, TOX3, TP53I13, TP53TG5, TPD52, TPX2, TRAK1, TRAPPC11, TRAPPC2B, TRAPPC4, TRB, TRHDE, TRIM35, TRIM37, TRIM6, TRIM72, TRIM8, TRIO, TRIP11, TRMT10C, TRMT5, TRMT9B, TRPM3, TRPM6, TRUB2, TSEN15, TSHZ1, TSLIG1, TSPYL1, TSR2, TTC17, TTC3, TTC39C, TTLL11, TTLL3, TTN, TUBA1A, TUBB, TUBB6, TUBD1, TUT7, TWF2, TXLNA, TXNIP, U2AF2, UACA, UBASH3B, UBE2E1, UBE2G1, UBE2G2, UBE2H, UBE2J1, UBE2L3, UBE2L6, UBE2M, UBE2QL1, UBE2V1, UBE3C, UBN2, UBR3, UBTF, UCHL1, UNC119B, UNC13C, UNC5CL, UNC5D, UNC80, UNG, UPRT, UQCC1, UQCC2, URB1, USO1, USP24, USP4, USP45, USP47, USP8, USP9X, UXT, VAMP2, VASH1, VAT1L, VAV3, VCAN, VDAC3, VEZF1, VEZT, VKORC1L1, VPS13D, VPS35L, VSNL1, VSTM2L, VSTM4, VTI1B, VWA3B, VWA8, VXN, WAC, WAPL, WASF1, WASF2, WASHC1, WDR3, WDR33, WDR35, WDR49, WDR53, WDR77, WDR89, WFIKKN2, WHR1, WWOX, XBP1, XIAP, XPC, XPR1, XRCC6, YAP1, YBX1, YEATS2, YPEL1, YPEL3, YTHDF1, YTHDF2, YWHAB, YWHAG, YWHAH, YY1AP1, ZBED6, ZBTB10, ZBTB26, ZBTB43, ZBTB9, ZC3H11A, ZC3H12C, ZC3H13, ZC3H15, ZC3H4, ZC3H7B, ZC3HAV1, ZC3HAV1L, ZCCHC17, ZCCHC4, ZDBF2, ZDHHC5, ZEB2, ZFAND4, ZFP14, ZFP36L2, ZFP62, ZFP91, ZMAT1, ZNF12, ZNF132, ZNF207, ZNF214, ZNF226, ZNF239, ZNF253, ZNF254, ZNF275, ZNF280B, ZNF285, ZNF286A, ZNF296, ZNF322, ZNF331, ZNF367, ZNF385C, ZNF385D, ZNF396, ZNF439, ZNF445, ZNF483, ZNF485, ZNF501, ZNF511, ZNF518A, ZNF521, ZNF540, ZNF543, ZNF554, ZNF561, ZNF568, ZNF577, ZNF585B, ZNF587, ZNF594, ZNF599, ZNF607, ZNF610, ZNF614, ZNF638, ZNF641, ZNF658, ZNF677, ZNF687, ZNF689, ZNF709, ZNF789, ZNF791, ZNF805, ZNF808, ZNF836, ZNF875, ZNF880, ZNF883, ZNFX1, ZSCAN20, ZSCAN30, ZSCAN31, ZSWIM1, ZSWIM6, ZSWIM8, ZXDA, ZXDB, ZYX
